Gene lists read by software from the paper's tables and supplementary files (Rummagene). Names were converted to human gene symbols, whatever the organism studied; row order is not kept.

Genes (551): AASDH, ABCG2, ABLIM3, ACACA, ACSS2, ACVR2A, ADGRG3, ADGRL1, AFAP1L2, AFF1, AFF3, AGAP4, AGFG1, AHI1, AIM2, AKT1, ALDH16A1, ALDH8A1, AMFR, AMMECR1, ANGEL1, ANKMY1, ANKRD22, ANO10, ANOS1, ANXA8L1, AP3B2, AP3S1, APBA2, AQP9, ARF1, ARFGAP2, ARHGAP12, ARHGAP19, ARHGAP45, ARHGEF10L, ARHGEF9, ARL1, ASAH1, ASPH, ATP6V0E2, AZIN2, BATF2, BCAP31, BCAT1, BEND5, BICD1, BIRC5, BKGD, BLNK, BMX, BNIP2, BRD8, BRI3, BZW2, C14orf132, C1orf87, C2orf42, C2orf81, C6orf120, CACNA1E, CACNA2D1, CALD1, CAMK2D, CAMSAP2, CAPN3, CASP8AP2, CBLB, CCDC14, CCDC24, CCDC32, CCNI, CD22, CD274, CD300LD, CD36, CDC14B, CDC25B, CEP126, CEP57L1, CERS5, CETP, CHLSN, CLCF1, CLDN12, CLEC12B, CLEC6A, CLN5, CLNS1A, CNDP1, CNKSR2, CNNM2, COLGALT2, COLQ, COX20, CREB3L4, CRELD1, CRYBG1, CSGALNACT1, CSMD1, CSNK1G3, CSPP1, CSRP1, CTAGE1, CTDP1, CYB5D1, CYFIP1, CYFIP2, DBNDD2, DBNL, DCAF4, DDT, DDX11, DDX19B, DEF8, DENND5B, DIS3L, DLAT, DMAC2L, DMAP1, DMXL1, DNAJC25-GNG10, DNM3, DNPEP, DOCK4, DSN1, DTNB, DTNBP1, DYNLT2, EBF1, EGF, EIF2AK2, EIF4G1, ELAPOR2, ELP2, ENC1, ENOSF1, ENTPD1, EOLA1, EPB41L3, EPHA4, EPM2A, EPSTI1, ERAP1, ERC1, ERCC6L, ETV7, EXO5, F11R, FAM135A, FAM20A, FAM219A, FAM3C, FAM81A, FARP1, FCAR, FCGR1A, FCRLA, FDFT1, FGFR1, FHIP1A, FHL1, FHOD1, FIGNL1, FKTN, FLYWCH2, FOXP1, FRS2, FTO, G0S2, G6PD, GAB2, GABPB2, GALNT14, GANAB, GAPVD1, GAS2L1, GATA2, GBP1, GBP5, GBP6, GCA, GET1, GIT1, GJB3, GLRA3, GOLGA7, GORASP2, GPR146, GRAMD1B, GRINA, GSTO2, GUCY1B1, GUK1, GYPB, HACE1, HACL1, HCCS, HDAC9, HHAT, HIKESHI, HLA-DPA1, HMCES, HOXA1, HRH4, HYAL3, HYDIN, IFITM3, IFNGR2, IFT38, IKBKE, IL2RB, IMMP1L, IMPA1, INPP4A, INTS7, IQGAP2, IRAG2, IRF5, IRF6, IST1, ITGB1, ITM2C, ITSN1, JADE1, JAKMIP2, JDP2, JUP, KCNE1, KCNIP2, KCNMA1, KCTD15, KIAA0319, KIR3DS1, KLF5, KNOP1, KPNA5, KREMEN1, KRT33B, LCOR, LDLRAD4, LILRB4, LIPM, LMAN2L, LRCH1, LRRC17, LTBP4, LYRM1, LYSMD4, MAMLD1, MAOB, MCFD2, MCMBP, MCPH1, MCRIP1, MCU, MEAF6, MED24, MEN1, METAP1D, METTL18, MFAP3L, MIA3, MICAL3, MIER3, MIGA2, MIOS, MIS12, MME, MMP9, MMS19, MOGS, MRPL48, MRRF, MT1E, MTERF3, MTIF2, MTNAP1, MVP, MYNN, NAT8, NCK1, NDRG2, NEDD1, NEDD4L, NEK1, NEK4, NFATC1, NFATC2, NFIC, NFKBID, NIT1, NME6, NMNAT3, NREP, NRN1, NUP210L, NUP93, OGFOD1, ORMDL1, P2RY14, PALM2AKAP2, PAM, PAQR3, PARP16, PARPBP, PAWR, PBX1, PCBP3, PCBP4, PCDHGB5, PCNP, PDCD1LG2, PDE8A, PEAR1, PEX5, PFKFB3, PFKP, PGAP3, PHOSPHO2, PLA2G4C, PLCH2, PLCXD1, PLEKHB2, PLK4, PLS1, PNISR, PNKD, POLR1B, POU2F1, PPHLN1, PPP2R5C, PPP6R3, PRCP, PREPL, PRICKLE1, PRKCZ, PRMT7, PRPF4, PTBP3, PTCH1, PTPRE, PUF60, PUS7, PXT1, QDPR, QSOX1, R3HDM1, R3HDM2, RAB11FIP3, RABEP1, RABL2A, RABL2B, RAD51B, RAP1B, RARB, RASGRP3, RBAK, RBM28, RCAN3, RCC1L, RCN2, RDX, RECQL5, RERE, RGMB, RGS10, RHD, RHOC, RIC8B, RMDN2, RNF14, RNF167, RPAP3, RPGR, RPS6KA5, RPS9, RPUSD4, RRM2, RUSC1, RUVBL2, SACS, SAMD12, SASH1, SCAPER, SCARB1, SCARF1, SCP2, SCRN1, SEC13, SEMA4D, SEMA7A, SEPTIN11, SEPTIN2, SEPTIN4, SEPTIN7, SERPING1, SFN, SHMT2, SIGLEC1, SIRT3, SLC12A2, SLC16A3, SLC1A3, SLC25A39, SLC29A3, SLC35A2, SLC35G2, SLC4A7, SLC4A8, SLC52A2, SLC67A2, SLC6A12, SLU7, SLX1B, SMAD1, SMG5, SMG6, SMIM14, SMKR1, SNAP47, SNX19, SOAT1, SOCS1, SPATA6, SPICE1, SPIN2B, SPTLC1, SRR, SRSF11, SSR4, ST3GAL6, ST6GALNAC3, ST7, STEAP3, SUGP2, SUPT3H, SYNRG, TARS2, TBC1D2, TBC1D30, TBC1D32, TBL1X, TCAF2, TCF12, TCF4, TFEC, TGFB1I1, TJAP1, TK2, TLR10, TM4SF19, TMC5, TMEM107, TMEM129, TMEM150A, TMEM176B, TMEM220, TMEM229B, TMEM272, TMT1B, TNFAIP6, TNFRSF18, TNS2, TOMM40, TOPORS, TOR2A, TP53, TP53I11, TPD52L2, TPM1, TPRA1, TRDMT1, TRIM16, TRIM37, TRIM52, TRPM3, TSC1, TSLIG3A, TSPOAP1, TTC21A, TTN, TUBA1C, TUBB6, TUBGCP5, UBAP1, UBE3A, UCKL1, UNC119, UPP1, USP1, USP19, USP28, USP45, USP47, USP53, VAMP7, VEZT, VNN1, VPS13D, VPS37A, VSIG4, WARS1, WASF1, WASHC2C, WDR53, WDR74, WDR77, XPC, ZBTB16, ZBTB42, ZC3H11A, ZC3H14, ZFY, ZFYVE27, ZKSCAN4, ZMAT4, ZMYND11, ZMYND8, ZNF138, ZNF148, ZNF169, ZNF174, ZNF189, ZNF197, ZNF226, ZNF227, ZNF23, ZNF239, ZNF25, ZNF281, ZNF285, ZNF287, ZNF331, ZNF33B, ZNF354A, ZNF41, ZNF429, ZNF485, ZNF540, ZNF565, ZNF570, ZNF630, ZNF639, ZNF654, ZNF655, ZNF665, ZNF772, ZNF799, ZNF83, ZUP1
Column: Table_1.xlsx-DEGs-Unnamed_1
Caption: of 20 blood samples was collected, including those from 10 patients with pulmonary tuberculosis (**Supplementary Material table 1**)  Click here for additional data file

Genes (12): AKT1, ARF1, ARFGAP2, CBLB, CD274, DNM3, EGF, GIT1, HLA-DPA1, PRKCZ, RABEP1, TP53
Column: Table_1.xlsx-miRNA-mRNA-pathway_Network-Supplementary_table_3_miRNA-mRNA-pathway_Network
Caption: of 20 blood samples was collected, including those from 10 patients with pulmonary tuberculosis (**Supplementary Material table 1**)  Click here for additional data file

Genes (28): ARF1, ARFGAP2, CAMK2D, CBLB, CD274, CYFIP1, CYFIP2, DNM3, EGF, GIT1, GORASP2, HLA-DPA1, MOGS, PRKCZ, RABEP1, RHOC, SEC13, SYNRG, TP53, TTN, UBE3A, USP1, USP28, VAMP7, WASF1, XPC, ZBTB16, ZNF148
Column: Table_1.xlsx-miRNA-mRNA-pathway_Network-Unnamed_1
Caption: of 20 blood samples was collected, including those from 10 patients with pulmonary tuberculosis (**Supplementary Material table 1**)  Click here for additional data file

Genes (10): AKT1, ARF1, CD274, EGF, FGFR1, ITGB1, NCK1, PRKCZ, RHOC, TP53
Column: fimmu-14-1038647.nxml--key_nodes
Caption: top ten genes screened by each algorithm were set as the core genes ( **Table 2**)  Top 10 differential genes ranked by degree, betweenness and closeness valuesAKT1TP53EGFARF1PRKCZRHOCITGB1PPP2R5CCD274CYFIP2

Genes (10): AKT1, ARF1, CD274, EGF, EIF4G1, NCK1, PRKCZ, RAP1B, RRM2, TP53
Column: fimmu-14-1038647.nxml--key_nodes_1

Genes (10): AKT1, ARF1, CD274, CYFIP2, EGF, ITGB1, PPP2R5C, PRKCZ, RHOC, TP53
Column: fimmu-14-1038647.nxml--key_nodes_2

Paper: PMC9923233
